Gene lists read by software from the paper's tables and supplementary files (Rummagene). Names were converted to human gene symbols, whatever the organism studied; row order is not kept.

Genes (328): ACTG1 ACY1 ALAD ALDH3B2 ALKBH8 AMZ2 ANKLE2 ANKRD24 ANKRD6 APH1A APLNR APMAP APOBEC2 APOO ARHGEF18 ARIH1 ATP6V0C ATP6V0E1 ATXN2L ATXN7L2 AUP1 AURKA AURKB B3GALT4 BANK1 BBX BMP8A C1orf35 CA9 CALR CAPN8 CCL24 CCNDBP1 CCR2 CD58 CDC7 CDC73 CDK20 CDK3 CDK5 CDKN1A CENPF CENPQ CEP57L1 CHCHD7 CHRAC1 CIC CLPSL2 CMTM6 COCH COG8 COL17A1 CPSF4 CPSF7 CR2 CRCP CREB3L2 CRKL CS CTBP1 CUL5 CWC22 CXCL9 CXCR3 CXXC1 DDX42 DERL2 DHRS4L2 DPM2 DUSP6 E2F1 EDEM2 EEF1B2 EEF2 EIF2AK2 EIF2S1 EIF3D EIF3L EIF4H ELP2 ENPP2 EPS15L1 ERH EVPL F10 FADD FAM53B FAM86B1 FARSA FARSB FBRS FCHO2 FGF12 FIP1L1 FLCN FOXM1 GMIP GOSR2 GPBP1L1 GPSM3 GPX8 GRK5 GRSF1 GTF2H5 GTPBP3 HCLS1 HECTD2 HGSNAT HLA-A HLA-F HNRNPAB HNRNPH1 ICAM1 ID1 IFNAR1 IFNGR1 IFNGR2 INPP4B INTS10 IRAK3 IRF2 ITPR3 JAK1 JAK2 KANSL1 KANSL1L KCNK5 KCNMA1 KCTD5 KHDRBS1 KIF11 KIF20B KIF3A KLF2 KMT2B LAMTOR5 LDLRAD3 LEF1 LIMA1 LMBR1L LRRC8A LSM12 LTA4H LZTR1 MAD2L1 MAP4K2 MARCKSL1 MAT2B MAU2 MBNL1 MED13 MED16 MED23 MED24 MEN1 MIPOL1 MITF MLF1 MLYCD MPLKIP MRPL14 MSH2 MSN MSRB1 MYH9 MYO1B NAT14 NELFB NFIC NHLRC3 NIP7 NIPBL NLGN3 NR4A3 NUP93 OBSCN OIP5 ORM1 OS9 PAM16 PCBP2 PCDHB7 PHF1 PLA2G4B PMAIP1 PMEL PODN PPARD PPIP5K2 PPP1R8 PPP4C PRDX1 PRMT2 PROM2 PRSS23 PSMA6 PSMB3 PSMB5 PSMC2 PSMC4 PTF1A PTK7 RAD21 RAET1L RALGDS RARG RASA2 RBBP5 RBM18 RFXANK RIPK1 RNF20 RNF39 RNPS1 RPAP2 RPL10 RPL10A RPL13 RPL15 RPL18 RPL18A RPL21 RPL22L1 RPL23 RPL23A RPL24 RPL3 RPL34 RPL35A RPL38 RPL7A RPL8 RPL9 RPLP0 RPLP1 RPP25L RPS10 RPS19 RPS29 RPS6KB1 RRAGA RTF1 SAFB SCD SCMH1 SEC11C SEC61A1 SEL1L SEMA6B SETD9 SKA3 SLC1A5 SLC25A51 SLC2A3 SLC4A7 SLC5A9 SMARCA4 SMARCB1 SMARCE1 SMC3 SP1 SPAG1 SPATA2 SPDEF SPRED1 SPRY4 SQSTM1 SRP19 SRP54 SRP9 STAM STAT1 STAT2 STK38 STK40 STX17 SUGP2 SULT1A1 SULT1A3 SULT1E1 SV2B SYNPO SYTL2 SYVN1 TAF1 TAF3 TAF7 TAP1 TAPBP TAPBPL TBL1X TBXAS1 TCEAL7 TFRC TIMP1 TLR5 TM4SF1 TMEM134 TMEM14C TNFRSF12A TNFSF9 TNIK TPST2 TRAK1 TSLIG3B TSTD2 TXNL4A U2SURP UBE2G2 UBE2J1 UBL5 UBR5 UCKL1 VAPA VGLL4 VPS8 WAC WDR20 WDR33 WDR74 WWTR1 XPNPEP1 ZFYVE28 ZNF415 ZNF433 ZNF519 ZNF561 ZSCAN18
Column: mmc1.xls-supplement_table_1-Differentially_expressed_genes_based_on_the_genes_related_to_the_sensitivity_of_tumor_cells_to_T_cell-mediated_killing_in_TCGA-PAAD_cohort

Genes (52): ALKBH8 AURKA CDC73 CDKN1A CENPF CMTM6 COL17A1 DUSP6 EIF2AK2 EIF2S1 EVPL GPBP1L1 GPX8 IFNGR1 INPP4B ITPR3 KCNK5 KCTD5 KIF11 KIF20B LIMA1 LRRC8A LSM12 MAD2L1 MAT2B MITF MSH2 MSN MYH9 NIP7 OIP5 PMAIP1 PPARD PRDX1 PROM2 PRSS23 RARG RTF1 SKA3 SP1 SPRED1 STAT1 TAP1 TFRC TM4SF1 TMEM14C TNFRSF12A TNFSF9 U2SURP UBR5 VGLL4 WWTR1
Column: mmc1.xls-supplement_table_2-the_hub_genes_based_on_the_DEGs_via_univariate_Cox_regression_with_a_p-value_of_0_05_and_HR_of_1

Genes (35): ABL1 ACTA2 ALKBH2 ARRDC1 ATM AXL B2M BLM CCND1 CCNH CD274 CD8A CDH5 CDKN1A CHD8 CLDN3 CREBBP DEPDC5 DNA2 EFNB3 EIF4EBP1 EXO1 FOXF1 KEAP1 LEF1 MDM2 MGA MYCL NF1 NFE2L2 PARP2 STK4 TGFBR1 TP53 YAP1
Column: mmc1.xls-supplement_table_4-Unnamed_1

Genes (34): ACTG2 AKT1 ALKBH3 ATM ATR BRCA2 CCND2 CDK7 CDKN1B CLDN7 CNTN6 CTLA4 CUL3 CXCL10 DEPTOR EGFR EP300 FAP FEN1 GATA6 HLA-A LGR4 LIG1 LRP5 MDM4 MNT MYC MYCN PARP3 RASA1 SOX17 STK3 TEAD1 TGFBR2
Column: mmc1.xls-supplement_table_4-Unnamed_2

Genes (33): ACVR2A ADAM12 AKT2 APEX1 ATRIP BLM CBL CCND3 CDKN2A CETN2 CHEK2 CLDN4 CXCL9 EME1 ERBB2 HAVCR2 HES1 HLA-B KDM5A LGR5 LIG1 LOXL2 LRP6 MLH1 MXD1 MYC NPRL2 POLD3 SAV1 SOX18 SOX9 TCF12 TEAD2
Column: mmc1.xls-supplement_table_4-Unnamed_3

Genes (31): ACVR1B ADAM19 AKT3 APEX2 BLM BRCA1 CCNE1 CDH1 CDKN2B CUL4A ERBB3 ERRFI1 GZMA HES2 HLA-C LAG3 LATS1 LZTR1 MCM2 MLH3 MRE11 MXD3 NPRL3 PARP1 ROR2 RPS6KA3 RSPO1 TEAD3 TEK TWIST1 VEGFA
Column: mmc1.xls-supplement_table_4-Unnamed_4

Genes (29): AKT1S1 APLF BRCA1 BRCA2 CBLB CDK2 CDKN2C CNN1 CUL4B ERBB4 GZMB HES3 LATS2 MCM3 MSH2 MUS81 MXD4 NDP NRARP PARP4 PDCD1 PIK3R1 SMAD2 TAGLN TAP1 TEAD4 TLE1 VIM ZEB1
Column: mmc1.xls-supplement_table_4-Unnamed_5

Genes (29): ATM BRCA2 BRIP1 CBLC CDK4 COL4A1 DDB1 FEN1 HES4 IFNG INPP4B ITCH MCM4 MOB1A MSH3 MXI1 NBN PDCD1LG2 PDGFRA PIK3R3 PORCN RB1 SMAD3 TAP2 TLE2 TWIST1 TWIST2 WWTR1 ZEB2
Column: mmc1.xls-supplement_table_4-Unnamed_6

Genes (24): ATR BRIP1 CCN2 CDK6 CHEK1 DDB2 HES5 MAPKAP1 MCM5 MOB1B MSH6 PDGFRB POLD1 PPP2R1A PRF1 RCE1 SFRP1 SMAD4 SMUG1 SPEN TIGIT TLE3 WNT5A ZEB1
Column: mmc1.xls-supplement_table_4-Unnamed_7

Genes (21): ATRIP CHEK2 CTPS1 E2F1 ERCC1 FAAP100 FBXW7 HEY1 ICMT MCM6 MET MLST8 NEIL2 PCNA POLD2 PTEN PTPN14 SFRP2 TBX21 TLE4 ZEB2
Column: mmc1.xls-supplement_table_4-Unnamed_8

Genes (19): APEX2 BLM E2F3 ERCC2 ERCC4 FAAP24 FGFR1 FZD1 HDAC2 HEY2 MCM7 MRAS MTOR NF2 PMS2 POLD3 RFLNB SFRP4 TSC1
Column: mmc1.xls-supplement_table_4-Unnamed_9

Genes (18): BRCA1 CUL1 EME1 ERCC3 FANCA FGFR2 FSTL3 FZD10 HEYL PCNA PDK1 PLXNB1 POLD1 POLD4 POLL SFRP5 TSC2 WWC1
Column: mmc1.xls-supplement_table_4-Unnamed_10

Genes (17): BRCA2 EME2 ERCC4 FANCC FGFR3 FZD2 HMGB1 HSPB1 KAT2B MAPK3 NCOR1 PIK3CA POLA1 POLD2 RAD50 SOST TAOK1
Column: mmc1.xls-supplement_table_4-Unnamed_11

Genes (17): APEX1 ARHGAP35 BRIP1 ERCC1 ERCC5 FANCD2 FGFR4 FZD3 IGFBP3 NCOR2 NOTCH1 PIK3CB POLA2 POLD3 RAD51 TAOK2 TCF7L1
Column: mmc1.xls-supplement_table_4-Unnamed_12

Genes (17): CCNH ERCC4 ERCC6 FANCE FLT3 FZD4 HDAC1 LIG1 NOTCH2 PIK3R2 POLD1 POLD4 PXDC1 RAD51B RASA2 TAOK3 WIF1
Column: mmc1.xls-supplement_table_4-Unnamed_13

Genes (17): ALK CDK7 CRB1 ERCC8 FAN1 FANCF FZD5 LIG3 NOTCH3 NUMB POLD2 RAD51C RASA3 RFC1 RHEB SEMA7A ZNRF3
Column: mmc1.xls-supplement_table_4-Unnamed_14

Genes (17): CETN2 CIRSR CRB2 CTNNB1 FANCA FANCG FZD6 GTF2H1 MPG NOTCH4 POLD3 RAD51D RASAL1 RET RFC2 RICTOR SH3PXD2A
Column: mmc1.xls-supplement_table_4-Unnamed_15

Genes (17): CHAF1A CRB3 DVL1 FANCB FANCL FZD7 GTF2H2 MUTYH NUMBL POLD4 PSEN2 RAD52 RASAL2 RFC3 ROS1 RPTOR TAGLN
Column: mmc1.xls-supplement_table_4-Unnamed_16

Genes (17): CHEK1 DVL2 FANCC FANCM FZD8 GTF2H3 KIT LFNG LLGL1 NTHL1 POLE RAD54B RASAL3 RBX1 RFC4 RPS6 TGFBI
Column: mmc1.xls-supplement_table_4-Unnamed_17

Genes (17): CHEK2 DAB2IP DVL3 FANCD2 FZD9 GTF2H4 IGF1R LLGL2 MLH1 NCSTN OGG1 POLE2 RAD54L RFC5 RPS6KB1 SAP30 TNS1
Column: mmc1.xls-supplement_table_4-Unnamed_18

Genes (16): CLK2 FANCE FRAT1 GTF2H5 HMCN1 JAG1 MSH2 NTRK1 PCNA POLE3 PPP1CA RPA1 SKP1 STK11 TPM1 WNT1
Column: mmc1.xls-supplement_table_4-Unnamed_19

Genes (13): APH1A CTBP1 DCLRE1C FANCF FRAT2 LIG1 MSH6 NTRK2 POLE3 POLE4 RPA2 SCRIB WNT10A
Column: mmc1.xls-supplement_table_4-Unnamed_20

Genes (14): CTBP2 DDB1 DKK1 FANCG FHL1 HIPK2 MNAT1 MUTYH NTRK3 PIN1 POLB PRIM1 RPA3 WNT10B
Column: mmc1.xls-supplement_table_4-Unnamed_21

Genes (13): DDB2 DKK2 FANCI FAT1 NUDT1 PCNA PEBP1 POLD1 PRIM2 RPA4 SOS1 THBS2 WNT11
Column: mmc1.xls-supplement_table_4-Unnamed_22

Genes (13): DKK3 DUT ERF FANCL FAT2 GRB2 MFAP2 PALB2 POLD1 POLD2 RFC1 SSBP1 WNT16
Column: mmc1.xls-supplement_table_4-Unnamed_23

Genes (13): DKK4 ENDOV FANCM FAT3 PARP1 PEA15 POLD2 POLE PTPN11 RFC2 RFNG SSBP1 WNT2
Column: mmc1.xls-supplement_table_4-Unnamed_24

Genes (12): ERCC1 FAT4 HES1 KRAS MFAP5 PARP2 POLD3 POLE2 RFC3 RNF43 TOP3A WNT3A
Column: mmc1.xls-supplement_table_4-Unnamed_25

Genes (12): DCHS1 ERCC2 HRAS JAG2 MLH1 NEIL3 PARP3 POLD4 RFC4 TCF7 TOP3B WNT4
Column: mmc1.xls-supplement_table_4-Unnamed_26

Genes (12): DCHS2 ERCC3 MAML3 MUS81 NRAS PMS2 POLE POLE4 RFC5 TCF7L2 WNT5A XRCC2
Column: mmc1.xls-supplement_table_4-Unnamed_27

Genes (11): CSNK1E ERCC4 MFNG PALB2 POLD1 POLD4 POLE2 RIT1 RNASEH1 WNT5B XRCC3
Column: mmc1.xls-supplement_table_4-Unnamed_28

Genes (10): ARAF CNTN1 CSNK1D ERCC5 PMS2 POLE POLE3 RNASEH2A UNG WNT6
Column: mmc1.xls-supplement_table_4-Unnamed_29

Genes (10): AJUBA BRAF ERCC6 MAML1 POLE4 POLH PRKDC RNASEH2B WNT7A XRCC1
Column: mmc1.xls-supplement_table_4-Unnamed_30

Genes (10): ERCC8 LIMD1 MAML2 NEIL1 POLI RAD23A RAD51C RAF1 RNASEH2C WNT7B
Column: mmc1.xls-supplement_table_4-Unnamed_31

Genes (9): FAN1 MBD4 POLK PSEN1 RAC1 RAD23B RPA1 WNT8A WTIP
Column: mmc1.xls-supplement_table_4-Unnamed_32

Genes (8): FANCA MAP2K1 POLN PSENEN RBX1 RPA2 TP53 WNT8B
Column: mmc1.xls-supplement_table_4-Unnamed_33

Genes (7): FANCB MAP2K2 RAD51 RBPJ RFC1 RPA3 WNT9A
Column: mmc1.xls-supplement_table_4-Unnamed_34

Genes (7): FANCC MAPK1 RAD51C RBPJL RFC2 RPA4 WNT9B
Column: mmc1.xls-supplement_table_4-Unnamed_35

Genes (7): AMER1 FANCD2 INSR REV1 RFC3 SNW1 SSBP1
Column: mmc1.xls-supplement_table_4-Unnamed_36

Genes (6): ADAM10 APC FANCE INSRR REV3L RFC4
Column: mmc1.xls-supplement_table_4-Unnamed_37

Genes (6): APH1B AXIN1 FANCF IRS1 RFC5 RMI1
Column: mmc1.xls-supplement_table_4-Unnamed_38

Genes (6): ADAM17 AXIN2 FANCG RMI2 RPA1 SOS2
Column: mmc1.xls-supplement_table_4-Unnamed_39

Genes (6): DLK1 FANCL GSK3B RPA1 RPA2 SHC1
Column: mmc1.xls-supplement_table_4-Unnamed_40

Genes (6): CHD4 DLL1 FANCM RPA2 RPA3 SHC2
Column: mmc1.xls-supplement_table_4-Unnamed_41

Genes (5): DLL3 GTF2H1 RPA3 RPA4 SHC3
Column: mmc1.xls-supplement_table_4-Unnamed_42

Genes (5): DLL4 GTF2H2 RPA4 SHC4 XPA
Column: mmc1.xls-supplement_table_4-Unnamed_43

Genes (5): DNER GTF2H3 RASGRP1 SLX4 XPC
Column: mmc1.xls-supplement_table_4-Unnamed_44

Genes (28): A2ML1 ANXA8L1 ARL14 BEAN1 CGB7 CLIC3 COL17A1 CRABP2 CRCT1 EREG GJB3 GPR87 GPRC5A ITGB6 KRT16 KRT19 LAMB3 LAMC2 PADI1 PSCA S100A2 SACK1A SFTA2 SPRR1B TM4SF1 TMPRSS4 UGT1A10 WNT7A
Column: mmc1.xls-supplement_table_5-Constructing_TRGScore_based_on_PCA_analysis

Paper: PMC10915414
